Source: Rummagene, which extracts columns of genes from supplementary tables. Genes are given as human symbols even where the study used another organism, and not in the table's order.

Genes (28): DIO2 BDH1 MPC2 PNPLA2 HMGCS2 PRDM16 DGAT2 PCK1 SLC16A6 PDK4 SLC25A1 AGPAT2 MPC1 OXCT1 CPT2 ACACA LIPE RPS3 ACSS2 CD36 ACLY FASN CIDEA ELOVL3 UCP1 HMGCL SLC22A5 LPL
Column: elife-52558-supp7.xlsx-Sheet1-Supplementary_file_7_Real-time_PCR_primer_list
Caption: Library (Roche) or qPrimer Depot. A list of primer sequences can be found in **Supplementary file 7**  Real-time PCR primer list

Paper: PMC7476754
